Gene lists read by software from the paper's tables and supplementary files (Rummagene). Names were converted to human gene symbols, whatever the organism studied; row order is not kept.

Genes (5): IMPG1, CACNA2D4, ADGRV1, MKKS, COL2A1
Column: imcrj-14-459.nxml--Additional_VUS_Mutations
Caption: variants of unknown uncertain (VUS) at the ADGVR1, CACNA2D4, COL2A1, IMPG1, and MKKS genes (**Table 1**)  In silico Analysis of Additional Mutations in Our PatientMutation TasterMKKSADGRV1CACNA2D4COL2A1IMPG1

Paper: PMC8273909
